Source: Rummagene, which extracts columns of genes from supplementary tables. Genes are given as human symbols even where the study used another organism, and not in the table's order.

Genes (7): CCND1 CDH1 ERBB2 ESR1 NCOA3 PIK3CA TP53
Column: 41388_2020_1606_MOESM3_ESM.xlsx-TableS1b-cBioPortal_reported_and_detected_mutations_Related_to_Figure_1
Caption: from the METABRIC cohort (P = 0.0259; N = 1825) (Fig. S1C, Supplementary Table **S1a**)  Supplementary Tables

Genes (6): CCND1 ERBB2 ESR1 NCOA3 PIK3CA TP53
Column: 41388_2020_1606_MOESM3_ESM.xlsx-TableS2-cBioPortal_mutual_exclusivity_statistical_table_Related_to_Figure_1D
Caption: from the METABRIC cohort (P = 0.0259; N = 1825) (Fig. S1C, Supplementary Table **S1a**)  Supplementary Tables

Genes (6): CCND1 CDH1 ERBB2 ESR1 PIK3CA TP53
Column: 41388_2020_1606_MOESM3_ESM.xlsx-TableS2-Unnamed_1
Caption: from the METABRIC cohort (P = 0.0259; N = 1825) (Fig. S1C, Supplementary Table **S1a**)  Supplementary Tables

Genes (61): ADCY5 AFF3 AKAP5 AKR1B10 BAMBI BCL2 BNIPL BRINP2 C2CD4A CERK CHRM1 DSCAM DUSP6 E2F7 EIF3CL ENG FABP5 FAM216A FOSB GALNT4 GFRA1 GID4 GINM1 HERC6 HMOX1 IFI35 IGFBP3 IGFBP5 INPP5J KCNE4 KCNJ12 KCNK5 KLHDC7B KMO LYPLA1 MDC1 MERTK MUC2 MUC5B NRCAM PCDH19 POLR1F PPP1R3B RASGRP1 RGS16 RGS8 RHCG SCML1 SCML2 SCNN1G SELENOP SERPINE1 SGSM1 SHH SLC6A14 SMPD3 SPRY1 SYNPO2 TCAF1 TMEM263 VSIG10L
Column: 41388_2020_1606_MOESM3_ESM.xlsx-Tables_S4-RNA-seq_LetR_only_AIB1_differentially_expressed_genes_not_present_in_MCF7_cells_Related_to_Figure_1
Caption: from the METABRIC cohort (P = 0.0259; N = 1825) (Fig. S1C, Supplementary Table **S1a**)  Supplementary Tables

Genes (103): ADCY5 AFF3 AKAP5 AKR1B10 ASCL1 B4GALT6 BAMBI BCL2 BNIPL BRINP2 C2CD4A CBFB CERK CGNL1 CHRM1 CMPK2 CREB3L1 CXCL12 DDX60 DIMT1 DSCAM DUSP6 E2F7 EIF3CL ENG ERG28 ESF1 FABP5 FAM216A FERMT2 FOSB GALNT4 GFRA1 GID4 GINM1 GREB1 HERC6 HMOX1 IFI27 IFI35 IFIT2 IFIT3 IFITM1 IGFBP3 IGFBP4 IGFBP5 INPP5J KCNE4 KCNJ12 KCNK5 KLHDC7B KMO LDLRAD3 LYAR LYPLA1 MAB21L4 MDC1 MERTK MUC2 MUC5B MX2 MYC MYO18A NCOA3 NOS3 NRCAM OAS1 OAS2 PARP10 PARP14 PCDH19 POLR1F PPP1R3B PRODH PSME3 RASGRP1 REC8 RERG RGS16 RGS8 RHCG RIPOR3 RPN2 RRS1 RSAD2 SCML1 SCML2 SCNN1G SELENOP SERPINE1 SGSM1 SHH SLC6A14 SMPD3 SPRY1 SYNPO2 TCAF1 THBS1 TMEM263 UBE2L6 VSIG10L WIPF1 XAF1
Column: 41388_2020_1606_MOESM3_ESM.xlsx-TableS5-Unnamed_7
Caption: from the METABRIC cohort (P = 0.0259; N = 1825) (Fig. S1C, Supplementary Table **S1a**)  Supplementary Tables

Genes (199): ABCC3 ACP3 ADCY3 ADPRH AGR3 AJM1 ALDH3B2 APOL1 APOL3 APOL6 AREG ARMCX4 ASAP1 ASCL1 ASPNAT ATP6V0A4 B4GALT6 BATF2 BCAS1 BLNK BMF C1orf115 C4B_2 C9orf152 CA2 CBFB CDCA7 CGNL1 CHORDC1 CLEC7A CMPK2 CMSS1 COL4A2 COL9A2 CPEB3 CREB3L1 CRISP3 CSPG5 CXCL12 CXCL14 CYP26B1 DDIT4 DDX60 DDX60L DIMT1 DIO2 DUSP1 DUSP10 EGR3 ELOVL2 ERG28 ESF1 F2RL1 FAIM2 FERMT2 FGFR4 FJX1 FOXA3 GDAP1 GLA GNG4 GPC6 GPRIN1 GREB1 GRIK3 H2AC11 H2AC13 H2AC6 H3C10 H3C4 H3C8 HELZ2 HEY2 HHIPL2 HLA-DRB1 HPX HS3ST3A1 HSD17B14 IFI27 IFI6 IFIH1 IFIT1 IFIT2 IFIT3 IFITM1 IGFBP4 IL17REL IQCN IRF9 ISG15 ITIH6 KCNK2 KLHL23 KRT15 LDLRAD3 LGALS9 LOXL1 LYAR LYPD3 MAB21L4 MEF2D MFAP3L MGP MKX MTHFD1L MUC20 MX1 MX2 MYC MYO16 MYO18A MZB1 NCALD NCOA3 NLRC5 NOS1AP NOS3 NR5A2 OAS1 OAS2 OAS3 OASL PALM3 PARP10 PARP14 PARP9 PCP4 PGR PHLDA1 PLA2R1 PLAT PLCXD3 PLOD2 PMAIP1 PNPLA7 PRODH PRSS22 PRSS23 PSCA PSME3 PTPRN2 RAMP3 RAP1GAP RAPGEF3 RAPGEFL1 RASA4B RBM24 REC8 RERG RHBG RHOBTB1 RIGI RIPOR3 RNF224 RNF39 RORC RPN2 RRS1 RSAD2 SACK1E SAMD9 SDCBP2 SDK2 SERHL2 SFXN2 SGK3 SHFL SIGLEC15 SLC23A1 SLC25A45 SLC29A1 SLC34A3 SLC5A8 SLC7A8 SP110 SPACA4 SRARP ST6GALNAC4 SULF1 SYTL5 TENM4 TEX14 TGFB3 TGFBI THBS1 TINAGL1 TMEM26 TMPRSS3 TMT1A TP53INP2 TRIM2 TSPAN1 UBE2L6 USP18 WIPF1 WNT11 XAF1 ZNF703 ZNF750
Column: 41388_2020_1606_MOESM3_ESM.xlsx-TableS6-Unnamed_7
Caption: from the METABRIC cohort (P = 0.0259; N = 1825) (Fig. S1C, Supplementary Table **S1a**)  Supplementary Tables

Genes (385): AARS1 ABCF1 ACIN1 ACLY ACP1 ACTN4 AGR2 AHCY AHNAK AIMP2 ALDH18A1 ALYREF ANXA2 APEX1 ARCN1 ARF4 ARL6IP4 ARPC2 ARPP19 ASNS ASS1 ATP2A2 ATP5F1A ATXN2L BCLAF1 BRD9 BTF3 BUB3 BZW1 C4A CACYBP CAD CALM1 CAND1 CAPRIN1 CAPZA1 CAPZB CBX5 CCAR2 CCDC47 CCT2 CCT3 CCT4 CCT5 CCT6A CCT7 CCT8 CDK1 CDV3 CFL1 CHD4 CHLSN CIRBP CKAP4 CLIC1 CLPX CLTC COPA COPB1 COPB2 CORO1A CORO1B CORO1C CPNE3 CPSF7 CRIP2 CSDE1 CSRP1 CTNNA1 CTTN DARS1 DCPH1 DDB1 DDOST DDX17 DDX18 DDX21 DDX23 DDX24 DDX39A DDX39B DDX3X DDX6 DEK DHX15 DHX9 DKC1 DNAJA1 DNAJA2 DNAJB1 DNM2 DNPEP DYNC1H1 EEF1B2 EEF1D EEF1G EEF2 EFTUD2 EIF1AX EIF2S1 EIF2S2 EIF2S3 EIF3A EIF3B EIF3C EIF3I EIF4A1 EIF4A3 EIF4G1 EIF4H EIF5 EIF5A ELAVL1 ENO1 EPPK1 EPRS1 ESD ESYT1 EWSR1 EZR FASN FAU FBL FEN1 FKBP3 FKBP4 FLNB FTSJ3 FUBP1 FUBP3 FXR1 G3BP1 G6PD GDI2 GIGYF2 GPI GSN GTF2I GTPBP4 H1-10 HDAC2 HDGF HDLBP HMGA1 HMGB2 HMGB3 HMGN1 HMGN2 HNRNPA0 HNRNPAB HNRNPD HNRNPDL HNRNPH2 HNRNPH3 HNRNPM HNRNPR HNRNPUL1 HNRNPUL2 HP1BP3 HSD17B4 HSP90AB1 HSPA5 HSPA9 HSPD1 IDH2 ILF2 IPO4 IQGAP1 JUP KARS1 KHDRBS1 KHSRP KPNA2 LAD1 LDHA LGALS3 LMNA LMNB1 LRPPRC LRRC59 LSM4 LUC7L3 MAGED2 MAPRE1 MATR3 MCM2 MCM3 MCM6 MCM7 MOV10 MSH2 MTA2 MTDH MTHFD1 MUC16 MYH10 MYH14 MYH9 MYL12A MYL6 NACA NANS NAP1L1 NCOA3 NELFE NHERF1 NMD3 NME2 NOP2 NOP56 NOP58 NQO1 NUCKS1 NUDT21 NUFIP2 NUMA1 OLA1 PA2G4 PABPC1 PABPC3 PABPC4 PABPN1 PAPSS2 PARP1 PDAP1 PDCD6 PDLIM7 PEBP1 PFKP PFN1 PFN2 PGD PGK1 PHGDH PIN4 PLEC PPP1CA PPP1CB PRKDC PRMT1 PRMT6 PRPF19 PRPF38B PRPF6 PRPF8 PSMC1 PSMC2 PSMD7 PSPC1 PURB PYM1 RAB10 RAC1 RACK1 RALY RAN RBBP4 RBM14 RBM25 RBM3 RBM4 RBM8A RCC2 RNPS1 RPL10 RPL10A RPL11 RPL12 RPL13A RPL15 RPL17 RPL19 RPL22L1 RPL23 RPL23A RPL24 RPL26 RPL28 RPL30 RPL31 RPL32 RPL34 RPL38 RPL4 RPL5 RPL8 RPL9 RPN1 RPS10 RPS11 RPS12 RPS13 RPS14 RPS15A RPS16 RPS17 RPS18 RPS19 RPS20 RPS21 RPS24 RPS27 RPS28 RPS3A RPS4X RPS5 RPS7 RPS9 RPSA RSL1D1 RTCB RUVBL1 RUVBL2 S100A11 SAFB SARNP SART3 SERBP1 SERPINH1 SF3A1 SF3B1 SF3B2 SF3B3 SF3B4 SLC39A6 SMARCA5 SMC1A SND1 SNRNP200 SNRPA1 SNRPD2 SNRPD3 SNRPN SRP14 SRP68 SRSF2 SRSF9 SSB ST13 STARD10 STAU1 STIP1 SUB1 SUMO1 SUPT16H TAGLN2 TARDBP TCP1 THRAP3 TKT TMPO TOP2A TOP2B TPM1 TPM4 TRA2B TRIM25 TRIM28 TRIM33 TRIR TUBB TUBB2B TUBB3 TUBB4B TUFM U2AF1 UBA1 UBA52 UBAP2L UBTF UGDH UNC45A UPF1 USP7 VARS1 VCP VPS35 XPO1 XRCC5 XRCC6 YBX3 YWHAB YWHAZ ZNF185 ZYX
Column: 41388_2020_1606_MOESM3_ESM.xlsx-TableS8-Unnamed_14
Caption: from the METABRIC cohort (P = 0.0259; N = 1825) (Fig. S1C, Supplementary Table **S1a**)  Supplementary Tables

Genes (94): ABCF1 ACIN1 ACLY ALDH18A1 ASNS ASS1 ATP2A2 ATXN2L BUB3 BZW1 CAD CCAR2 CCT8 CHLSN CKAP4 CLIC1 COPB2 CORO1A CORO1C CSDE1 DCPH1 DDB1 DDX18 DDX23 DDX24 DEK DNAJA1 DNAJA2 EIF2S3 EIF3A EIF3B EIF4G1 EIF5 ESYT1 FBL FUBP1 FUBP3 FXR1 GDI2 GIGYF2 GPI HNRNPA0 IPO4 JUP LAD1 LRPPRC LSM4 MCM2 MCM3 MCM6 MCM7 MOV10 MSH2 MTA2 NCOA3 NELFE NOP2 NOP58 PARP1 PDLIM7 PPP1CB PRMT6 PRPF38B PSMC1 PSMD7 PURB RBM25 RPL15 RPL22L1 RPL24 RPL28 RPL30 RPL32 RPS5 RUVBL1 RUVBL2 SAFB SART3 SERPINH1 SF3A1 SMC1A SRSF9 SUMO1 TOP2A TRIM25 TRIM33 UBA1 UBAP2L UNC45A UPF1 USP7 VARS1 VPS35 XPO1
Column: 41388_2020_1606_MOESM3_ESM.xlsx-TableS9-Unnamed_2
Caption: from the METABRIC cohort (P = 0.0259; N = 1825) (Fig. S1C, Supplementary Table **S1a**)  Supplementary Tables

Genes (16): ATXN2L BZW1 CCT8 CLIC1 EIF2S3 EIF4G1 EIF5 GIGYF2 JUP LAD1 RPL15 RPL24 RUVBL1 SEPTIN7 TRIM25 UNC45A
Column: 41388_2020_1606_MOESM3_ESM.xlsx-TableS10-Unnamed_1
Caption: from the METABRIC cohort (P = 0.0259; N = 1825) (Fig. S1C, Supplementary Table **S1a**)  Supplementary Tables

Genes (15): ATXN2L BZW1 CCT8 CLIC1 EIF2S3 EIF4G1 EIF5 GIGYF2 JUP LAD1 RPL15 RPL24 RUVBL1 TRIM25 UNC45A
Column: 41388_2020_1606_MOESM3_ESM.xlsx-Table_S13-Fully_annotated_survival_data_for_LetR_RIME_Genes_enriched_for_cell_adhesion_and_cadherin_binding_Related_to_Figure_4
Caption: from the METABRIC cohort (P = 0.0259; N = 1825) (Fig. S1C, Supplementary Table **S1a**)  Supplementary Tables

Genes (22): APOBEC3B AR DPF2 ELK1 EP300 ESR1 FOXA1 FOXM1 GATA3 GREB1 H2AX KLF4 MBD3 MED1 NELFE POLR2A RARA RARG RUNX1 TDRD3 YAP1 ZMYM3
Column: 41388_2020_1606_MOESM3_ESM.xlsx-Tables_S14-Factor
Caption: from the METABRIC cohort (P = 0.0259; N = 1825) (Fig. S1C, Supplementary Table **S1a**)  Supplementary Tables

Genes (2045): ABAT ABCA1 ABCA12 ABCA13 ABCA8 ABCA9 ABCC1 ABCE1 ABHD15 ABHD2 ABLIM2 ABR ACACB ACAD10 ACAP2 ACE ACKR3 ACOX3 ACOXL ACSF3 ACTBL2 ACTN4 ACTR3B ACVR1 ACVR1C ACVR2A ADAM12 ADAMDEC1 ADAMTS13 ADAMTS16 ADAMTS17 ADAMTS2 ADAMTS9 ADAMTSL5 ADAT2 ADAT3 ADCY1 ADCY6 ADCY9 ADGB ADGRD1 ADGRL2 ADGRL3 ADGRL4 ADIPOR2 ADORA1 ADRA2C ADRB3 ADRM1 ADSL AEBP1 AFAP1L2 AFG1L AGAP1 AGO3 AGPAT3 AGR2 AGTPBP1 AGTRAP AGXT AHRR AIP AKAP12 AKAP8 ALDH1A2 ALDH3A2 ALDH3B2 ALDH8A1 ALG10B ALOX15 ALOX15B ALX3 ALX4 AMER3 AMFR AMHR2 ANAPC1 ANAPC5 ANGPT1 ANGPTL8 ANK2 ANKFY1 ANKH ANKRD13D ANKRD33 ANKRD33B ANKRD46 ANKRD49 ANO1 ANO6 ANXA10 ANXA4 ANXA8L1 AP3D1 AP4E1 AP5S1 APCDD1L APOLD1 APPBP2 AQP3 AQP7 ARFGEF2 ARFGEF3 ARHGAP12 ARHGAP22 ARHGAP24 ARHGAP40 ARHGAP9 ARID1B ARID2 ARID3B ARID5B ARL14EP ARL8A ARMC1 ARMCX4 ARMH3 ARNT2 ARRDC3 ARRDC4 ARSB ASB13 ASB18 ASIC2 ASPDH ASXL2 ATAD3C ATF7IP2 ATG5 ATL2 ATOH1 ATOH8 ATP11A ATP13A3 ATP23 ATP8A2 ATP9A ATP9B ATRNL1 ATXN1 ATXN7 ATXN7L3B AXIN2 B3GALNT1 B4GALT5 BAIAP2 BAIAP3 BAMBI BARHL1 BARX2 BCAN BCAS3 BCL11B BCL7A BCO1 BCOR BEGAIN BEND2 BET1 BHLHE40 BICRAL BIRC7 BLM BLOC1S4 BLVRA BMP7 BMPER BNIP3 BNIP3L BNIPL BORCS5 BPIFA1 BPIFB2 BPIFB4 BPIFB6 BPTF BRF1 BRF2 BRINP1 BRINP2 BRIP1 BTAF1 BTBD1 BTC BTRC BUB3 C10orf90 C11orf86 C11orf91 C12orf42 C12orf75 C14orf180 C16orf95 C16orf96 C19orf53 C1GALT1 C1QTNF3 C1QTNF6 C1orf185 C1orf198 C1orf21 C20orf204 C22orf42 C2CD2 C2orf69 C3orf18 C3orf70 C3orf80 C4BPA C5orf15 C6orf132 C6orf141 C7orf25 C7orf33 C8orf34 C9orf40 CA10 CA12 CA13 CA5A CA6 CABP2 CABP5 CACFD1 CACHD1 CACNA1C CACNG1 CACNG2 CACNG4 CACNG5 CALB2 CALM3 CAMKK2 CAMTA1 CAND1 CAP2 CAPN12 CAPN5 CAPS2 CAPZA2 CARD10 CASP7 CASQ2 CATSPERG CAVIN1 CBFA2T3 CBLN4 CBR1 CBX6 CCBE1 CCDC13 CCDC14 CCDC148 CCDC170 CCDC174 CCDC185 CCDC196 CCDC200 CCDC30 CCDC33 CCDC47 CCDC6 CCDC85C CCDC90B CCDC92 CCER2 CCNB1 CCND1 CCNK CCR6 CCSER2 CD160 CD180 CD2 CD300C CD300E CD40 CD44 CD79B CD9 CD99 CD99L2 CDC34 CDC40 CDC42 CDC42BPG CDC50B CDCA4 CDCA7 CDH1 CDH11 CDH18 CDH3 CDH4 CDH5 CDH7 CDHR3 CDK5RAP2 CDK7 CDK8 CDKAL1 CDKL2 CDKN1B CDYL CDYL2 CEACAM21 CEBPB CECR2 CELA2B CELF1 CENPC CENPT CEP112 CEP128 CEP164 CEP68 CEP72 CFAP77 CFLAR CFTR CHCHD3 CHCHD6 CHD5 CHD7 CHD9 CHEK2 CHIT1 CHL1 CHML CHRAC1 CHRDL1 CHRNA9 CHRNB1 CHST12 CHSY3 CHTOP CIITA CIMIP1 CIT CITED2 CITED4 CIZ1 CLC CLCN4 CLDN1 CLIC2 CLIP1 CLIP2 CLK4 CLMP CLNK CLPTM1L CLRN1 CLSTN1 CMIP CNBD1 CNPY1 CNTN6 COA6 COBL COL14A1 COL22A1 COL23A1 COL26A1 COL4A1 COL5A1 COL6A3 COL9A3 COLEC10 COPS8 CORO1C COX20 COX4I1 COX6C COX7A2L CPA6 CPEB1 CPEB4 CPLANE2 CPLX2 CPM CPNE5 CPQ CPS1 CPXM2 CRACDL CRB1 CREBL2 CRIP3 CRISP2 CRISPLD2 CROCC CRTC1 CRYBA1 CSE1L CSF3R CSH1 CSMD3 CSNK1G1 CSNK1G3 CSRP1 CST1 CST2 CST4 CST9 CT83 CTBP2 CTCF CTDSPL CTIF CTNNA3 CTNNAL1 CTNNBIP1 CTRB2 CTRL CTSB CTSD CTTN CUX1 CWH43 CXCL2 CXCL6 CXCL8 CYFIP1 CYLC2 CYP11B1 CYP20A1 CYP26B1 CYP4F12 CYP7B1 CYTL1 DACT1 DAO DAOA DAPK1 DCAF15 DCAF7 DCC DCDC1 DCN DCST2 DCUN1D1 DCUN1D4 DDB1 DDR1 DDX19A DDX27 DDX39B DDX42 DDX51 DEFB116 DEFB121 DEFB131A DENND1A DENND2A DENND2C DENND5B DET1 DGKZ DHFR DHRS2 DHRS7C DHX40 DIP2B DIP2C DLC1 DLG2 DMD DMRT2 DMRTB1 DMXL2 DNAAF11 DNAH10 DNAH17 DNAH7 DNAJB6 DNAJB9 DNPEP DOCK10 DOCK4 DOK5 DOK7 DOP1A DOT1L DPF1 DPF2 DPP4 DPP6 DPP9 DPY19L1 DPY19L2 DPY19L3 DPYSL2 DPYSL5 DRC12 DRD5 DSCAM DSP DST DTL DTNBP1 DTX2 DUS1L DUSP4 DUSP6 DUSP9 DVL3 DYNLRB2 DYRK1A E2F8 EBPL ECI2 EDIL3 EDN1 EDN2 EEF1AKMT1 EEF2K EEIG2 EEPD1 EFCAB3 EFNA5 EGR4 EHF EIF2A EIF2B5 EIF3CL EIF3K EIF4EBP1 EIF4EBP2 EIF4G3 EIPR1 ELF3 ELF5 ELOVL1 ELOVL4 EMB EMC2 EMC8 EME2 EML4 EML6 EMP2 ENGASE ENOX1 ENTPD1 ENTPD3 ENTREP1 ENTREP2 EP400 EPAS1 EPB41L4A EPB41L4B EPC1 EPC2 EPHA3 EPHA6 EPHX2 EPS15L1 ERCC2 ERG ERH ERI3 ERICH6B ERLIN2 ERN1 ERO1B ERRFI1 ERVV-2 ESR1 ESRP2 ETAA1 ETFBKMT ETS2 EVX1 EXT1 F5 FABP3 FADD FAF1 FAHD2A FAM110A FAM135B FAM13C FAM168A FAM170A FAM181A FAM186A FAM20A FAM20B FAM20C FAM234B FAM3B FAM43B FAM53A FANCA FANCC FANCI FASLG FASTKD2 FASTKD4 FBF1 FBLN5 FBN2 FBXL13 FBXO11 FBXO28 FBXO31 FBXO32 FBXO39 FBXO42 FBXO8 FCGR2A FCGR3B FCHO1 FCHSD2 FER1L6 FES FFAR2 FGD2 FGD5 FGF13 FGF19 FGF3 FGF4 FGF7 FGFR2 FIGLA FIGN FLNB FMO5 FNDC3A FNDC7 FNTA FOLR2 FOXB1 FOXC1 FOXD4L5 FOXF2 FOXJ1 FOXL1 FOXP1 FREM1 FRG1 FSIP1 FSTL1 FXYD4 FYN GAB2 GABPB2 GABRB2 GADD45B GALNT11 GALNT2 GALNTL6 GALR3 GAPVD1 GARIN2 GAS1 GAS2L3 GAS7 GASK1B GATA3 GATAD2A GATD3 GBX2 GCLC GDF15 GEM GEMIN5 GET4 GFRA1 GFRA2 GGA1 GGA2 GGT1 GHSR GINS2 GJA1 GLCCI1 GLDC GLIS2 GLIS3 GLUD2 GLUL GMEB2 GNA12 GNAI2 GNAL GNB1 GNB2 GNG11 GNG13 GNG7 GNL3L GNPNAT1 GOLGA1 GOLGA6L10 GOLPH3 GOLPH3L GPAM GPATCH2L GPBP1 GPD1L GPHN GPIHBP1 GPR101 GPR12 GPR132 GPR146 GPR148 GPR149 GPR151 GPR19 GPR37L1 GREM1 GRHL2 GRHL3 GRIA2 GRIA3 GRID1 GRID2 GRIK4 GRIP1 GRK2 GRTP1 GSC GSE1 GSG1L GSPT1 GSTT2B GTF2E2 GTF2IRD1 GTPBP4 GUCA1A GUCY2C GULP1 GYPC GZF1 H2AC25 H2AP H3-4 H3C13 H4C14 HACL1 HAO1 HAPLN3 HAPLN4 HAS2 HBEGF HCN1 HDAC11 HDAC4 HDDC2 HEATR3 HEATR4 HECA HELZ HENMT1 HES1 HEXD HEXIM2 HGF HHIPL1 HHLA1 HHLA2 HIF3A HIPK1 HIPK4 HIVEP3 HMCN1 HMGB1 HNMT HNRNPR HNRNPUL1 HOMER3 HORMAD2 HPCAL1 HPGD HRH2 HRH3 HRNR HS3ST3A1 HSD17B11 HSD17B4 HSD3B1 HSDL1 HSF2 HSH2D HSPA4 HTR1E HTR2A HTT HYOU1 ICAM2 ICOSLG IER3 IER5 IFITM10 IFNAR1 IFNGR2 IFT140 IFT22 IFT27 IGF2 IGFBP5 IGSF3 IKBKE IL10 IL15 IL1B IL1RAPL2 IL4R IL7 IL9R INAVA INPP5F INSIG2 INSM1 INSR INSYN1 INSYN2A INTS1 INTS2 INTS3 INTS6L IPO5 IQCN IRAG1 IRAK1BP1 IRF2BP2 IRF2BPL IRF4 IRF5 IRF8 IRX1 IRX2 IRX3 IRX4 IRX6 ITGB1 ITGB6 ITIH6 ITM2C ITPR1 ITSN1 IWS1 IZUMO2 JAG2 JAK2 JARID2 JCAD JPH3 KANSL3 KAT5 KATNAL1 KAZN KCNA5 KCNB1 KCNC4 KCNF1 KCNH4 KCNH6 KCNH7 KCNJ11 KCNJ2 KCNJ3 KCNJ6 KCNK13 KCNK17 KCNK2 KCNK9 KCNMA1 KCNMB2 KCNQ2 KCNT2 KCNU1 KCNV1 KCTD1 KCTD16 KCTD5 KCTD6 KCTD7 KDM2A KDM4B KDM4C KDM8 KHDRBS2 KIAA1217 KIAA1671 KIF25 KIF26A KIF26B KIF2A KL KLC2 KLF2 KLHDC4 KLHL24 KLHL26 KLHL4 KLHL41 KLHL6 KLHL8 KLK15 KLRD1 KMT2C KNTC1 KPNA7 KRAS KREMEN1 KRR1 KRT6A KRT71 KRT74 KRTAP10-3 KRTAP10-9 KRTCAP3 KSR1 KSR2 KY LALBA LAMA3 LAMC1 LAMC3 LAMP5 LAMTOR3 LAPTM4B LCE1F LCMT1 LDHAL6B LDHD LDLRAD3 LDLRAD4 LECT2 LEKR1 LEUTX LFNG LHFPL6 LIMD2 LIMK2 LIN28B LIN7A LIN9 LIPI LITAF LMBR1 LMF1 LMX1B LNP1 LNPK LNX1 LOXL4 LPAR3 LPCAT1 LPGAT1 LPP LRATD2 LRFN2 LRIF1 LRMDA LRP2 LRP6 LRRC17 LRRC37A3 LRRC49 LRRC4B LRRC56 LRRC61 LRRC74A LRRCC1 LRRFIP1 LRRFIP2 LRRIQ3 LRRTM3 LSM3 LTO1 LUC7L LY6D LY86 LYPD1 LYRM1 LYSMD2 LYST LYZL1 M1AP MAB21L3 MACC1 MACF1 MACO1 MAF MAFK MAGEC2 MAGI1 MAGI3 MALSU1 MAMLD1 MAN1A1 MAOB MAP1LC3B2 MAP2K6 MAP3K1 MAP3K11 MAP3K13 MAP3K3 MAP4K5 MAP6 MAPK10 MAPK13 MAPK6 MAPKAP1 MAPKAPK2 MAPKBP1 MARK2 MARK3 MATR3 MB21D2 MBD5 MBIP MBNL1 MBNL3 MBOAT1 MBOAT2 MBTPS1 MC3R MC4R MCM9 MCOLN3 MCTP2 MECOM MED12L MED13 MED14 MED15 MED27 MED30 MEF2C MEF2D MEGF9 MEIS3 MELTF MESD METAP2 METTL22 MFAP2 MFGE8 MFSD1 MFSD11 MGA MGAM MGAT4C MGLL MGMT MGST2 MICAL2 MICALL2 MIER3 MIMS2 MINAR2 MLLT10 MLXIPL MLYCD MMADHC MOB2 MORC4 MORN3 MPDZ MPHOSPH6 MPP2 MPPED2 MPRIP MPV17L MRC2 MRFAP1 MRGPRD MROH5 MRPL14 MRPS30 MRTFB MT4 MTFR2 MTG2 MTHFD2 MTIF3 MTMR1 MTMR3 MTPAP MTSS1 MTSS2 MTUS1 MTUS2 MTX3 MUC12 MUC16 MUC2 MUC6 MVB12B MXD1 MXRA8 MYADM MYEOV MYH11 MYH13 MYLK MYLK2 MYO16 MYO18A MYO7B MYT1L N4BP3 NAA35 NACA NACA2 NADK NAGLU NAIP NAMPT NANOGNB NARS2 NAV1 NAV2 NBEA NBPF10 NBPF15 NBPF8 NBPF9 NCALD NCAPG2 NCBP3 NCKAP5 NCOA3 NCOA5 NCOR2 NCS1 NDST1 NDUFA12 NDUFA13 NDUFA5 NDUFB2 NDUFC1 NEDD1 NEDD8-MDP1 NEDD9 NET1 NEUROG3 NF2 NFASC NFAT5 NFATC2 NFIA NFIC NFIX NFX1 NGF NHLRC1 NHLRC2 NHLRC3 NHSL1 NIBAN1 NIBAN2 NINJ2 NINL NIT1 NKAIN4 NKAP NKD2 NLGN4X NMBR NMS NOCT NOL10 NOL11 NOL4L NOM1 NOS1 NOTCH4 NPAS2 NPAS3 NPEPL1 NPR3 NPTN NPTX1 NPTX2 NPTXR NR3C1 NR4A2 NR5A2 NRCAM NRROS NSD1 NSMCE4A NT5C1B NT5DC3 NTAQ1 NTM NTNG1 NTRK3 NUBPL NUDT1 NUDT12 NUDT9 NUMB NUP188 NUP210 NWD1 NXPH3 NXT1 NYAP2 OBSCN OCIAD1 ODAD2 OLFML2A ONECUT1 OPTC OR13F1 OR1D5 OR1K1 OR1L3 OR1L6 OR1N1 OR2K2 OR2V2 OR4E2 OR4F29 OR5C1 OR5H15 ORAI1 OSBPL10 OSBPL3 OSBPL7 OSGIN2 OTOF OTOL1 OTOS OTUD7B OTULINL OVGP1 OVOL2 P3H2 PABPN1L PACSIN2 PADI1 PAK1 PAK2 PAK3 PAN3 PAQR5 PARD3 PARD3B PARD6G PARP12 PARVB PASD1 PBOV1 PBX3 PC PCDH7 PCID2 PCLO PCSK1 PCSK6 PDCD5 PDCL PDE2A PDE4C PDE4D PDE6H PDE7A PDE9A PDGFRA PDHA2 PDIA6 PDPR PDS5B PDZD8 PDZRN3 PEBP4 PEDS1-UBE2V1 PEF1 PEMT PEX1 PEX2 PFAS PFDN1 PFKP PGCKA1 PGM2L1 PGPEP1 PGR PHACTR3 PHB1 PHEX PHF12 PHF14 PHF20 PHLDB2 PHYHIPL PI4KB PICALM PIEZO2 PIGC PIGG PIGS PIK3C2A PIK3C3 PIK3R1 PILRB PIM1 PIP5K1A PITPNM2 PITRM1 PITX1 PJA1 PKP1 PKP2 PKP3 PLA2G12B PLA2G4A PLAAT1 PLAC9 PLCD4 PLCG2 PLCL2 PLCXD3 PLEKHA7 PLEKHG3 PLEKHG4B PLEKHG7 PLK2 PLPP7 PLSCR2 PLXDC2 PLXNA4 PMAIP1 PMS1 PNOC PNPLA6 POLL POMT1 POMZP3 POTEB POU3F3 POU3F4 PPARG PPARGC1A PPFIA2 PPFIBP2 PPIAL4C PPIB PPM1D PPP1R12B PPP1R13B PPP1R14A PPP1R16B PPP1R3C PPP2R2A PPP2R2C PPP2R2D PPP2R3B PPP2R5B PPP2R5C PPP4R4 PPP6C PPP6R3 PPRC1 PRCD PRDM13 PRDM15 PRELID3B PREP PREX1 PREX2 PRF1 PRG4 PRICKLE2 PRKAB1 PRKACB PRKAG2 PRKAR1B PRKAR2B PRKCA PRKCE PRKCH PRKDC PRKRIP1 PRLR PRMT6 PRMT8 PRODH2 PROP1 PROS1 PRPF38B PRR12 PRR15 PRRC2B PRRG3 PRSS21 PRSS3 PRUNE1 PRUNE2 PRX PSAT1 PSG8 PSMA1 PSMA8 PSMC4 PSMD6 PSMG1 PTCD2 PTCH1 PTCHD1 PTEN PTGER1 PTGES3 PTGIS PTGR2 PTH2R PTK2 PTMA PTPN13 PTPN20 PTPN7 PTPRF PTPRG PTPRJ PTPRK PTPRU PTPRZ1 PTTG1IP PUM2 PVALB PXDC1 PXDN PXDNL PXYLP1 R3HDM1 RAB11FIP2 RAB31 RAB37 RAB39B RAB3C RAB3IL1 RAB4A RAB7A RABEP1 RABEPK RABGAP1L RAD51B RALGAPA2 RALGDS RALGPS1 RALYL RAMP3 RAN RANBP17 RAP2A RAP2C RAPGEF1 RAPGEF4 RBFOX2 RBFOX3 RBM11 RBM39 RBM47 RCAN1 RDX REC114 REEP2 RELN RELT RERG REV1 RFLNA RFLNB RFPL2 RFT1 RFTN1 RFX4 RFX5 RGS11 RGS14 RGS22 RGS6 RGS8 RHCE RHOB RHOJ RHOXF2B RIMBP2 RIN2 RIN3 RIOK1 RIPK2 RLBP1 RLN2 RMDN2 RMI2 RNF111 RNF114 RNF144A RNF145 RNF157 RNF166 RNF213 RNF217 RNF7 RNH1 ROCK2 ROR1 ROR2 RORA RORC RPA1 RPAIN RPAP3 RPGRIP1L RPH3A RPL11 RPL13 RPL13A RPL15 RPL37A RPL9 RPRML RPS29 RPS6KA5 RRAGC RRAS RREB1 RRP15 RSAD2 RSBN1 RSPO1 RTL10 RTN1 RUBCN RUNX1 RUSC2 RUVBL1 RXRA RYBP S100A3 S100A6 S100G S100P SACK1B SAE1 SALL3 SALL4 SAMD12 SAMD4A SAMD7 SASH1 SATB2 SAXO6 SBF2 SBNO2 SCAF11 SCAMP1 SCAMP5 SCARA5 SCMH1 SCN2B SCN8A SCNN1B SCTR SCUBE2 SDCBP2 SDK1 SDR16C5 SEC16B SEC61A2 SELE SEMA3A SEMA3B SEMA3C SEMA3D SEMA4D SEMA4F SEMA4G SERP1 SERTAD2 SETD1B SEZ6 SEZ6L SFMBT1 SFMBT2 SFXN2 SGCD SGCG SGK1 SGK2 SGPP1 SH2B2 SH3BP4 SH3GL1 SH3KBP1 SH3RF2 SH3RF3 SH3TC1 SH3YL1 SHANK2 SHB SHCBP1L SHH SHOC1 SHOX SHROOM2 SIAH2 SIAH3 SIK1 SIK3 SIM2 SINHCAF SLC12A8 SLC15A4 SLC16A9 SLC18A2 SLC19A2 SLC1A2 SLC1A6 SLC20A1 SLC22A15 SLC22A8 SLC24A3 SLC24A4 SLC25A1 SLC25A51 SLC29A1 SLC29A2 SLC35D4 SLC35E2B SLC35F3 SLC35F4 SLC35G3 SLC38A4 SLC38A6 SLC39A10 SLC44A1 SLC45A4 SLC4A3 SLC5A8 SLC6A19 SLC6A4 SLC6A6 SLC7A14 SLC7A2 SLC7A5 SLC7A6OS SLC7A8 SLC8A2 SLC9A8 SLCO3A1 SLCO4A1 SLIT3 SLX4 SMAD1 SMAD4 SMAD6 SMARCAL1 SMC2 SMS SMURF2 SMYD3 SMYD4 SNAI1 SNAI2 SNRNP200 SNRPE SNTA1 SNTB1 SNX12 SNX29 SNX31 SOCS5 SORCS3 SORT1 SOST SOX1 SOX5 SP3 SPAAR SPACA7 SPAG16 SPAG6 SPATA2 SPATA31A7 SPATA31D1 SPDYE1 SPEN SPIDR SPIN1 SPINK4 SPOCK3 SPON1 SPOPL SPOUT1 SPPL2A SPRED1 SPRING1 SPRY2 SPRY3 SPSB1 SPTB SPTLC1 SPTSSB SRBD1 SRC SRCIN1 SREBF1 SREK1 SRGAP3 SRRM4 SS18 SSTR4 ST3GAL4 ST6GALNAC2 ST8SIA2 ST8SIA4 STARD13 STAT5A STAU1 STAU2 STIM2 STK3 STK35 STK39 STRADA STRADB STS STUM STX16 STXBP6 SUCLG2 SUCO SUFU SUGCT SULT1A4 SUMO4 SUN1 SUN5 SUSD1 SUSD4 SVIL SYCP1 SYCP2 SYF2 SYNDIG1 SYNGR3 SYPL1 SYT1 SYT10 SYT12 SYT6 SYT8 SYTL5 SZRD1 TAC4 TACC2 TACR3 TAF1B TAF1L TAF3 TAFA2 TANC2 TANGO6 TANK TARBP1 TAS2R38 TBC1D30 TBC1D32 TBK1 TBL1X TBL1XR1 TBX18 TBX4 TBX6 TCERG1L TCFL5 TCHH TCHHL1 TDP1 TDRD12 TDRD9 TEAD1 TECTB TENM1 TENM2 TENT5A TET2 TEX29 TEX36 TEX47 TFAP2A TFAP2B TFRC TGFB2 TGFBI TGIF2LX TH THBS3 THEM5 THRB THSD4 TIMCC TINCR TIPE3 TJP1 TJP2 TJP3 TLE3 TLE4 TLK2 TLN2 TLR4 TM4SF4 TM9SF3 TMC1 TMCC1 TMCC3 TMED10 TMEM135 TMEM14A TMEM151B TMEM163 TMEM168 TMEM177 TMEM179 TMEM18 TMEM181 TMEM204 TMEM216 TMEM233 TMEM267 TMEM268 TMEM38B TMEM41A TMEM44 TMEM45B TMEM61 TMEM63B TMEM71 TMEM87B TMPRSS11D TMPRSS13 TMPRSS2 TMPRSS6 TMSB4X TMX4 TNFRSF11A TNFRSF17 TNFRSF19 TNFSF13B TNIK TNK1 TNN TNNT2 TNP1 TNP2 TNS3 TOMM20 TP53TG3D TP63 TP73 TPBG TPD52L2 TPK1 TPM4 TPPP TPPP3 TPRA1 TPRG1 TPSAB1 TPSG1 TPTE TRAF3 TRAPPC10 TRAPPC2L TRAPPC9 TRDMT1 TRERF1 TRH TRIB1 TRIM37 TRIM42 TRIM43 TRIQK TRMT5 TRPC6 TRPC7 TRPS1 TSGA10IP TSHZ2 TSPAN13 TSPAN16 TSPAN2 TSPYL5 TTC28 TTC29 TTC32 TTC34 TTC7B TTC9B TTF2 TTLL2 TTLL4 TTYH3 TUBA3C TUBB2B TULP2 TXNDC16 TXNDC8 TXNRD1 TYK2 TYW2 UACA UBE2D3 UBE2E2 UBE2G1 UBE3A UBE4A UBIAD1 UBR4 UBXN7 UCK1 UGT1A8 UNC13A UQCRC2 URI1 USP17L11 USP17L20 USP17L24 USP25 USP29 USP31 USP37 USP40 USP50 USP6 USP7 UST VAPB VASH1 VAV3 VAX2 VBP1 VIPR2 VMP1 VPS13A VPS13B VPS13C VPS26A VPS33B VPS45 VPS50 VPS51 VSTM2L VTI1B VWA5B1 VWC2L VWF VXN WASF3 WDFY4 WDR27 WDR35 WDR53 WDR64 WDR88 WDTC1 WEE1 WFDC12 WFIKKN2 WFS1 WNT4 WNT6 WNT7B WSB1 WTIP WWOX XIRP2 XKR4 XKR8 XPNPEP1 XRRA1 XXYLT1 XYLT1 YIF1B YJU2B YLPM1 YPEL2 YTHDF1 YWHAG YWHAQ ZBTB25 ZBTB43 ZBTB46 ZBTB7A ZBTB7C ZC2HC1C ZC3H6 ZCCHC10 ZDHHC11 ZDHHC14 ZDHHC7 ZFHX3 ZFP36L1 ZFP36L2 ZFP64 ZFP69B ZFPM2 ZFYVE21 ZFYVE28 ZGLP1 ZHX2 ZMYND8 ZNF112 ZNF148 ZNF160 ZNF236 ZNF296 ZNF32 ZNF33B ZNF354A ZNF354C ZNF366 ZNF385C ZNF44 ZNF454 ZNF462 ZNF469 ZNF521 ZNF543 ZNF557 ZNF573 ZNF608 ZNF629 ZNF703 ZNF716 ZNF746 ZNF79 ZNF804A ZNF804B ZNF860 ZNRF1 ZPLD1
Column: 41388_2020_1606_MOESM3_ESM.xlsx-Table_S15-geneSymbol
Caption: from the METABRIC cohort (P = 0.0259; N = 1825) (Fig. S1C, Supplementary Table **S1a**)  Supplementary Tables

Paper: PMC7892341
